Paper: PMC4529816
Gene lists read by software from the paper's tables and supplementary files (Rummagene). Names were converted to human gene symbols, whatever the organism studied; row order is not kept.

Column: v1.xml-Table_1-Gene
Genes (7): FGFR2, FGFR4, WNT5A, FGFR3, ID2, SMAD2, PIK3CA
